Paper: PMC6374701 (part 2 of 2)
Gene lists read by software from the paper's tables and supplementary files (Rummagene). Names were converted to human gene symbols, whatever the organism studied; row order is not kept.

Column: mmc4.xlsx-S4_Meta_Comparison_DE-SYMBOL
Caption: Supplementary material 4
Genes (1158): PARM1 CLSTN1 CLDN7 DNAJA3 OSBPL8 JOSD1 CLTB FAM50A SNRPB RANBP2 PLEK2 VDR ANPEP APPL2 AMOT MT1X APOBR CD48 STYK1 HILPDA UGP2 GCNT3 GSPT1 SRPRB CD37 HERC1 EIF3B PCK1 GLRX3 NDRG2 HEATR1 ISLR PUM3 FTH1 PTK7 CDCA3 PRMT5 GJB3 CCT3 TGDS SELENBP1 TTC27 NOC3L EPHX1 DDX47 NTHL1 EDN3 MRPS2 GLA SIGIRR MCM6 PLAC8 GNG12 DTL FHL1 GPI FRMD4B SGK2 PLAAT3 SULT1A1 SRM GNA11 TNFSF10 LLGL2 RPN2 INPP5J P3H1 SMARCA4 ADAMDEC1 OTUB2 TOP2A DNAJA1 FTSJ1 TCERG1 PARP1 MT1F DMXL1 PRKDC SNRK AKAP7 ACOT11 SCNN1B LSM7 STAB1 PADI2 CCNJL CDS1 PRMT3 ABCC10 SOX4 NPM3 RPL36 XK ATP6V0D1 SSRP1 MARCHF8 DENND1B LAGE3 GPBP1L1 TSLIG3A RNF39 TEX10 ALG5 VCAN HMGCS2 OSBPL1A VPS37B CTPS1 PLOD2 SLC26A3 PCMTD2 PABPC3 SERPINB5 NHERF4 CA2 PODXL KLRB1 CHRDL1 OLFML2B PUF60 MRPL17 NANS SETBP1 PSME3 WDR77 AARS1 GOLM1 ABCC1 PSMB5 MTHFD2 PPP1R13L ZNF263 PTPRF DNAJC10 PHLDA1 CAD PMM2 S100P PKM PRSS3 CLIC5 CRNKL1 VPS35L CD93 TSR1 SMCHD1 NXPE4 CCT8 MEF2C NR3C1 APOBEC3B PAFAH1B3 PFDN2 PLAAT4 AVPI1 CKAP5 ANKRD12 PFKFB3 ARHGAP15 CD79A COL1A1 FMO5 POLR1C NUDT1 RBM28 OGFOD1 FOXA1 GPD1L PHYH C2orf72 ABHD6 SERPINB6 GLTP UGGT1 HSD17B2 KAT2B OPTN PPCS PTPRG B3GALT4 SYNPO SNRPF THY1 PLGRKT CDC25B NTAQ1 COBL TMT1A ZNF593 ADNP WSCD1 DNM2 EXOSC8 FARSA ASNSD1 SMAD7 SPARC DNMT1 PMM1 GOT1 CDK4 NDUFA6 IPO7 ACOT13 BEST2 PPP1R14D AKAP9 ASAP1 BCS1L IL6R TNFRSF11A FBXL6 PLA2G10 ECHDC2 HSPH1 SLC38A2 CARS2 PRPF4 PLP2 CST4 IPO4 TSPAN3 PUS1 ACLY AOC1 NPC1 CCNB1IP1 SSBP2 MFAP2 NPM1 HSD17B11 ZYX IFRD2 RAPGEFL1 PBLD CAMK2N1 MGLL TGIF2 FCGBP SQOR RBM26 LRRC32 HSP90AB1 ZNF395 POLD4 ASAP3 ARID5B SH3BP4 TTC17 DKC1 SCIN NUP107 TRIOBP COL6A3 C1QBP F12 TMEM147 PIGZ ANXA3 TEAD4 FEZ2 ANKRD46 RNF11 LRRC1 SULT2B1 TNFRSF12A FUCA1 PABPC4 ICAM3 PRRG1 SATB2 TFCP2L1 ENDOD1 NOL11 TSPAN7 BMP2 NUP93 SULF1 ILF3 ACSF2 USP36 SELENOP LRRC19 GSDMB RPS21 NIT2 BYSL ECI2 PGPEP1 UGT2B17 MATN2 CKS2 CANX CAB39 SRI OSBPL3 SND1 PMAIP1 LYRM4 TMEM161A UQCRC1 CAT WDR7 BCAS1 POLR3E RAB15 SLC17A5 AGFG2 UTP20 C1orf115 CSTF3 HPGDS CDH3 PLCD1 WDR74 ALG8 DNASE1L3 AGT MMP14 BCL10 PRKCB ECI1 PPAT HSD11B2 MEP1A PMEPA1 CXCL12 PRPH KHDC4 PPARG SYNE3 SLC44A4 HERPUD1 PRKCD ABCD3 GPT MCM3 CFB RETREG1 CD55 DNAJC2 FAM8A1 MDN1 SEMA4G ADGRA3 DOCK10 CEBPB BTBD3 TRMT112 AFG3L2 IFITM2 DERA ABCA5 ZNF239 AKAP11 STK26 SLC2A3 KIT PDCD4 DNAJB1 MS4A12 ITPKA PRMT1 UCKL1 RNF103 TESC RCAN2 HKDC1 TACSTD2 STX12 PTCD3 TMEM158 IL10RB CDHR2 PRKACB CDHR5 SPP1 TOMM34 COL4A1 SCD CNPY2 RGS16 JAG2 DNAAF5 MB DGKA RBKS TNIP1 LYRM1 TRIP13 TASOR2 CALM1 TMBIM4 MOGAT2 IMP4 LAMTOR3 SUPT16H ABCG2 MAL BAD SEC23B CIB1 MIPEP CAMSAP2 CCL5 SGK1 ASB8 MPC1 CDC16 NHP2 GPC4 SPECC1L UGGT2 ARMCX3 AMOTL2 LIF PALB2 DPM1 NUP98 EPRS1 PAFAH2 MGST3 MCM4 NOP56 SYNCRIP BGN PCBD1 RETSAT KMT5B LPIN1 RIOK3 MUC4 GALNT7 TIMM9 ADCY3 ME3 LITAF MSRA MKNK2 WSB2 UGDH AMT SLC25A20 KIAA0513 NKRF DDX21 PARVB TSPAN1 KRT20 RRP12 PTP4A1 SPON2 CEP72 ALG3 SPHK1 PPP1CB DTX4 IDH3A KCNN4 MTDH BUB3 RUVBL2 KIF13B LGALS2 EPB41L3 ROGDI TRANK1 CA7 RRP1B SF3B3 ACVR2A NUCLEOLIN PFAS PINK1 SYNE1 MPPE1 SPIB RHBDF1 MPHOSPH10 GRINA LUM PERP INTS13 IVNS1ABP PRDX6 SLC39A6 CNNM2 OLA1 TBC1D9 NHERF1 SESN1 GCG VAMP8 MAPKAPK5 MCM2 JADE3 LGALS4 LARP7 PLPP1 NABP2 SDHB IQGAP2 HPRT1 BLOC1S1 MICAL3 C2 NIT1 INTS8 COX5A ME2 SSB CHORDC1 CDH11 MAPRE1 PLSCR4 CPT2 TRAM1 FBXO41 HSPA2 MMP11 CHD7 SNRPD1 NAA10 PITPNC1 DUSP14 TRAP1 MAP4K1 PLEKHG6 NEO1 VBP1 PROCR ADH5 COL18A1 S100A11 C1GALT1C1 APOLD1 KIF4A TNFAIP6 FNBP1 ADGRG1 RAE1 KIAA0232 ARHGAP44 DGLUCY WDR37 WDR12 P2RX4 PUS7 ADH1C LONP1 UTP6 SPAG16 ACOX1 PDGFRB SLC12A2 RHBDF2 THEM6 NAT1 ABHD5 SYNGR2 KRCC1 NMD3 PACSIN2 TTC38 C19orf53 KDM1A SMPDL3A GTPBP4 CIRBP ATP8A1 LAS1L HIGD1A ELAVL1 SLC1A4 SLC35D2 PYROXD1 VWA5A LPCAT4 IGSF3 NEDD4L TMEM185B POP1 PLCE1 TOMM6 NCOA1 RANGAP1 CES2 BMS1 ABHD3 SLC22A5 TRMT1 NEBL NOP14 EPHX2 NDUFS3 NCBP2 CLCA4 STC2 GTPBP3 AHSA1 PSPC1 C4BPA MRPL3 KARS1 ACP1 SMPD3 CA4 HJURP WDR3 MAOA SLC35D1 NCAPD3 EIF6 FAM162A NOL6 GPA33 KBTBD11 TLR3 KLF4 R3HDM1 PLOD3 ACADVL UCHL3 MYO1A CDR2L SULT1B1 MXI1 GGCT PCK2 LOXL2 CDC50B SLC20A1 HK2 ATAD3A FEM1C MTFR1 NCK1 DDX10 COL5A1 ACOT9 NOLC1 ADCY6 SLC7A5 PSAT1 POMP HECTD3 ZG16 NUAK1 SERPINE1 SLC27A5 UBE2C CDK1 EVL ANOS1 FOXO1 DDX18 RFC3 MT1G OPN3 ZNHIT6 NOL8 TMEM127 NOP2 MID1IP1 CLCN2 NAMPT PGCKA1 EXOSC4 GUCA2A NUP205 SNRPD2 IARS1 TBC1D31 CFI ALDH1A1 CFAP20 AHCY TARBP1 THBS2 DRAM1 KAT2A IMPA1 IFT88 DPY19L4 ACO2 TP53I3 ETV4 GHITM CCT2 FLNB EPS8L2 PRDX4 RAN CHPF LMNB2 GALNT6 MCTS1 RBMX2 CDC123 GRAMD2B NUP88 GNL3 SMPD1 DYRK2 PLEKHB2 ATP2A3 CALU IL2RG PWP1 AKR1B10 RPP40 SECTM1 YARS2 BAG1 LRRN2 VAPA ASPM ECM1 TST TRPM6 CETN2 IRAK1 LPAR1 EPB41L2 PSMB7 CD177 RNASEH2A SCP2 UTP18 IMPA2 MOB3B RNF114 WLS PDCD6IP PPP3CB SHMT2 MXRA5 TRAF5 INPP5A MORC4 RFC4 DCTD WNT2 PLCL2 FGFR2 GNAI1 CEP55 CANT1 MTPAP CDCA4 CPTP PRPF19 DEFB1 SLC9A1 PDP1 SLCO2A1 YPEL5 SFXN3 SLC25A32 FOXF2 PIP5K1B REG1A EIF3H CCDC86 SLC52A2 PCSK7 COL5A2 PCDH17 CCT6A PDLIM2 IL11RA PDE8A SLC7A1 CBFB ATP6AP1 PDS5B MYC EMC8 LRRFIP2 BUB1B DPEP1 MCM7 EPS8 METTL1 TEX30 HOMER1 TRIM28 CHP2 RGCC MGAT4B TMEM97 SLC5A6 AATF ADH1B LMBRD1 SLCO3A1 PDE9A RHOC MAP4K4 OBI1 ZFAND1 RNF113A TPX2 RNF43 CSTF2 IMPDH2 MSH6 CHP1 CDK7 EIF2S2 GUCA2B WDR46 AURKA SLC66A2 VSNL1 POLD2 ANK3 TRIB3 PAPSS2 GID8 RPS6KA1 PLPBP YEATS2 DHRS9 MAST2 PPP2R3A CD44 MFGE8 PAICS SPINT1 APMAP SOX9 MTHFD1 SERPINH1 ICAM1 CITED2 PLS3 PTDSS1 HADH LTBP2 PSMA3 GSTP1 TM9SF4 HNRNPA1 UBA7 CDK5RAP1 PHLPP2 C7 MRPL42 KPNA3 CERK RBM47 HEXIM1 PPRC1 BACE2 TGFBI CA12 FASTKD4 CLEC3B IL15RA CKAP2 EBNA1BP2 LPXN VWF F13A1 TDP2 NHEJ1 COL1A2 BTNL3 BHLHE40 TMEM132A PTGER4 PXDN MIF ITM2A VILL GPX2 ASL TRAPPC8 NUP62 DACT1 SLC41A3 SMYD2 YTHDF1 PRPS1 IPO5 AHNAK ATP6V1F EPB41L4B TMPRSS2 ENC1 NSDHL FAM216A P4HA1 AHCYL2 VARS1 FXYD5 CSNK2A2 DENND2A ID2 TRIM29 ANKMY2 P2RY2 VPS4B ACAA1 SLC35A1 MT1M BORA FMO4 CUL4A PRPF6 SLC9A2 PXMP2 DDIT4 CLMN APEX1 PGM1 MRGBP CAPN2 CCT4 MCFD2 MTMR6 LMCD1 ARRB1 CPZ ETFDH ACTR5 MRPL4 EEF1D TUBAL3 PNO1 ATR USPL1 DHRS11 MET ZFC3H1 MAPK6 RGL1 FGFR3 CEP70 NES SLC26A2 EDAR SIDT2 SEZ6L2 MRPS17 CPM FERMT1 XPOT NELFCD CHMP2A ITM2C EEF1E1 CEACAM7 LPGAT1 STAP2 MAP2K6 SULT1A2 DDX60 PPARGC1A NSMF TXNRD3 WNT5A CHKA EVPL CASD1 CHGA FBL EXOSC2 CXCL8 CCT7 NME1 ZNF44 TXNIP UAP1 CSE1L CTSS ENO1 CBX3 VEGFA MBNL1 AMMECR1 PSMD14 METAP2 GAREM1 SLC20A2 PRC1 EDN1 OGT TFDP1 MEST CIAO2B TMEM59 PLS1 ACADS ZMIZ1 CTSK COL3A1 SCGN TGIF1 CEACAM1 PEX26 SOD2 LIMA1 PDE2A HPGD PEX11A SNX24 NNMT NONO CALML4 KLF7 DOK4 TPD52L2 C2CD2 SDHD URB2 RRS1 GSPT2 PLAU BOP1 NEDD9 TKT RAB27A RHOF NAT2 SLC7A6 PSMA7 PPA1 CKB SSR4 DHDDS CCNG2 GNPDA1 ABCB1 BTG1 ADGRL4 LAPTM4B UBFD1 EMG1 ACACB KIF20A CNN2 GALNT12 NMT2 NT5DC2 GTF3A TMEM50A GDF15 FAM114A1 TMEM131 GRAMD4 C11orf71 SMYD3 BTNL8 DPAGT1 ATP2B1 TRIM27 ITGA2 MAK16 ATIC GTF3C3 CEBPZ EIF3M CCDC68 SET CYP2J2 GABRE ATP1B3 GTF2IRD1 PDGFD FXYD3 RAB20 TESK2 ACADM SLC17A4 FGL2 DSCC1 CCND1 ECH1 RRP1 SUGCT SUCLG2 MYO15B NAAA DHRS1 POLR1D MRTO4 PTPRCAP CFAP298 IMPDH1 PDCD11 CXCL1 ADTRP G3BP1 ODC1 IP6K2 ETHE1 DDX39A CCNB1 PJA2 SYNJ2BP GPX3 AQP8 NXT1 RCN2 SAMD9 AZIN1 SLCO4A1 GINS1 PTPRH HSD17B10 FAS ARL14 TAF2 CNNM4 CGRRF1 SERPINE2 TNFRSF14 NAT10 ACAT1 HMGCL HDHD3 FASTKD2 CBX7 SRP72 VIPR1 PIGR TRPM4 CCT5 SRPK1 NR3C2 NBN IFITM1 ARID3A RNF138 ST14 DAAM2 A1CF ANKRD40CL ATP5F1A ENTPD5 DARS1 CHSY1 DPY19L1 CA1 TMCO1 CFD MORC2 BCAP31 ECT2 TBC1D16 NMRK1 EXOSC5 TIMP1 SPRY4 PCID2 RNF24

Column: mmc4.xlsx-S5_94_selected_genes-GENE_SYMBOL
Caption: Supplementary material 4
Genes (92): MYC CEBPB PPAT CCT2 NAT10 PSMA7 TRMT112 NOP56 GSTP1 GNPDA1 CCT6A DARS1 ABCD3 EIF6 EEF1E1 RAE1 ATR NUP62 LIF ACADM HSD11B2 CD44 MCM7 FBL PSMD14 KDM1A TEAD4 TPX2 GNL3 ACADVL ATIC BUB1B PPARG VDR CAT COL3A1 GPI SLC9A1 NUP107 PPARGC1A NPM1 SPP1 HMGCL AURKA CDK1 COL1A1 BOP1 NUDT1 MCM2 HSD17B10 PPA1 CCT8 NUP205 EMG1 EPRS1 NME1 NDRG2 CAD FGFR2 CCT4 NHP2 AARS1 PARP1 HPRT1 CA12 CCT7 PSME3 UGDH SOD2 KIT UGP2 NUP93 MET CCT5 TXNIP ANK3 PKM AHCY SLC35D1 NCOA1 PAICS PSMA3 RAN CCT3 ACADS RPP40 DKC1 KARS1 HADH MCM4 IARS1 PDE2A

Column: mmc3.docx-1-column
Caption: Supplementary material 3
Genes (49): CA4 CALU PLPP1 ZG16 FEZ2 ACAT1 SLC25A20 CLCA4 ENO1 STAB1 MSH6 PLCD1 SLC22A5 IGSF3 PGM1 PBLD CDCA4 CCNJL TRANK1 SNRPB SLC26A3 NT5DC2 EXOSC2 ACSF2 CBLIF TMT1A TDP2 PLSCR4 NMT2 S100A11 SLC26A2 ADAMDEC1 ELP1 MXI1 SCD MS4A12 MTHFD1 PDGFD ARHGAP44 AQP8 CHP2 MARCHF8 G3BP1 C1orf115 CD44 WSCD1 HSD17B11 CA1 EPHX2
